Paper: PMC11733205
Gene lists read by software from the paper's tables and supplementary files (Rummagene). Names were converted to human gene symbols, whatever the organism studied; row order is not kept.

Column: 41598_2025_85881_MOESM1_ESM.docx-3-geneId; 41598_2025_85881_MOESM1_ESM.docx-3-geneName
Genes (40): CLIC5, HGF, POU4F3, MYO3A, EPS8, COL4A4, ADGRV1, PLS1, TECTA, RDX, COL9A1, SLC17A8, OTOA, MET, TJP2, COL11A1, CDC14A, MSRB3, GRXCR1, DIAPH1, SLC12A2, MITF, OTOGL, PRPS1, GSDME, PDE1C, USH2A, EYA1, GRHL2, SEMA3E, PCDH15, GPSM2, MYH9, COL4A5, POLR1D, DMXL2, PTPRQ, HSD17B4, PPIP5K2, EYA4
